Paper: PMC7414766
Source: Rummagene, which extracts columns of genes from supplementary tables. Genes are given as human symbols even where the study used another organism, and not in the table's order.

Column: peerj-08-9658-s003.xlsx-S3_key_immune_genes_IGPS-ID
Caption: 229 DLBCL patients was greater than 60%, offering a convincing result for subsequent analysis (**Table S1**)  Dataset in the present study  Click here for additional data file
Genes (8): CCL13, CCL18, CCL23, CCL3, CCL4, CCL7, CXCL10, IL12A
